Paper: PMC12758216
Gene lists read by software from the paper's tables and supplementary files (Rummagene). Names were converted to human gene symbols, whatever the organism studied; row order is not kept.

Column: KVIR_17_2609570.nxml-Table_1-Abbreviation_form_of_3Cpro-cleaved_protein
Genes (14): COL17A1, DDX21, DDX23, DHX58, EIF2AK2, G3BP1, IFIH1, IKBKG, KHDRBS1, KPNA1, NOD2, PRDX6, RALY, RIGI
